Source: Rummagene, which extracts columns of genes from supplementary tables. Genes are given as human symbols even where the study used another organism, and not in the table's order.

Genes (6): BAG6 PRB3 C6orf47 GPANK1 MSH5 CLIC1
Column: ijerph-17-00899.nxml--Hole_No
Caption: in the landfill area. A summary of the measured water level is shown in **Table 1**  Summary of measured water level. Unit: mG1G2G3G4G5G6G7

Paper: PMC7037679
